Gene lists read by software from the paper's tables and supplementary files (Rummagene). Names were converted to human gene symbols, whatever the organism studied; row order is not kept.

Genes (40): ABCA3 ANK1 ASS1 ATP6V0A2 ATP7A BCKDHB CASK CHD7 CPS1 CYP21A2 EXT2 FGA GAA GJB2 HADH IGHMBP2 KCNQ2 MMACHC MMUT NF1 NIPBL PAH PAX2 PCCA PKHD1 PLOD1 PTS RUNX2 SCN2A SLC25A13 SLC26A2 SLC26A4 SMN1 SPTB STS STXBP1 TTN UGT1A1 VPS13B ZMPSTE24
Column: 12887_2024_Article_4820.nxml-Table_2-Gene

Paper: PMC11110365
